Paper: PMC3595299
Source: Rummagene, which extracts columns of genes from supplementary tables. Genes are given as human symbols even where the study used another organism, and not in the table's order.

Column: pone.0058496.s005.docx-0-Gene_symbols
Caption: changes <0.5 BTK, IL-2, IRAK1, LTA, CD180, MAPK8IP3, NFKBIL1, SIGIRR, TIRAP, TLR1 and TLR7 (**Table S1**)  Differential expression profile of genes associated with TLR signal transduction in HGF. The cells were treated with P. gingivalis (Pg) LPS1435/1449 (PgLPS1435/1449) and PgLPS1690 (1 µg/mL) for 24 h. After the stimulation, mRNA was extracted from cellular fraction and reverse transcribed to cDNA. Pathway-focused PCR gene array was adopted to analyse the cDNA corresponding to 84 inflammation-associated genes quantified with qRT-PCR. Relative expression was analysed comparing the LPS treated cells with the cDNA prepared from the controls. The fold-changes in gene expression in the P. gingivalis LPS-treated cells versus control cells are listed. Genes that were upregulated over 2 folds are marked in red color and those down regulated by 0.5 folds are highlighted in blue color.(DOCX)  Click here for additional data file
Genes (80): BTK, CASP8, CCL2, CD14, CD180, CD86, CHUK, CLEC4E, CSF2, CSF3, CXCL10, CXCL8, ECSIT, ELK1, FADD, FOS, HMGB1, HRAS, HSPA1A, HSPD1, IFNA1, IFNB1, IFNG, IKBKB, IL10, IL12A, IL1B, IL2, IL6, IRAK1, IRAK2, IRF1, IRF3, JUN, LTA, LY86, LY96, MAP2K3, MAP2K4, MAP3K1, MAP3K7, MAP4K4, MAPK8, MAPK8IP3, MYD88, NFKB1, NFKB2, NFKBIA, NFKBIL1, NFRKB, NR2C2, PELI1, PPARA, PRKRA, PTGS2, REL, RELA, RIPK2, SARM1, SIGIRR, TBK1, TICAM1, TICAM2, TIRAP, TLR1, TLR10, TLR2, TLR3, TLR4, TLR5, TLR6, TLR7, TLR8, TLR9, TNF, TNFRSF1A, TOLLIP, TRAF6, UBE2N, UBE2V1
